Source: Rummagene, which extracts columns of genes from supplementary tables. Genes are given as human symbols even where the study used another organism, and not in the table's order.

Genes (8): BAG6, C6orf47, CLIC1, GPANK1, MSH5, PPT2, PRB3, WHR1
Column: 41598_2018_Article_37836.nxml--gltA

Paper: PMC6365641
